Gene lists read by software from the paper's tables and supplementary files (Rummagene). Names were converted to human gene symbols, whatever the organism studied; row order is not kept.

Genes (1467): SPTLC1 COMTD1 ASCC3 CDCA8 EIF3CL NIP7 NEDD1 CRLF2 CENPN RBBP7 RBMY1E NUP205 ACOXL CTPS2 GPR171 AK6 H3C14 TOMM70 TMA16 BLTP3B PARPBP OR2T1 SNAPC2 UQCR10 HEATR6 COPG1 ZNHIT1 COX17 ATP6V1B2 SRP19 MRPL41 UQCRFS1 SNRPA1 PPIAL4F LRRC37A3 FOXD4L6 USP38 NPLOC4 ALDOA WWP1 PSMG3 SPOUT1 SNRPC XPO1 SAP18 RAD1 ABHD17A FHIP2A ATP13A1 SF3B4 KAT8 LY6G5C ICE2 CETP TRIAP1 RPL14 SNRNP25 GADD45G CT83 DNAJB14 UTP4 H3C15 TLN1 LUC7L3 TIPRL SNRPD2 TRAF2 HFM1 PSMA2 ANP32D ATR ACTR1B RPL37 DNA2 MRPL28 DICER1 NBPF11 ATP5F1B RIOK1 CFL1 SULT1A4 LIG4 RPS24 THAP11 TIGD2 CIAO1 COPS4 CFAP20 ACTR1A TARS2 WDR31 PITPNB HSCB CSNK1A1 ZNF335 CTC1 EIF3A NSRP1 TAF5L RPS11 FBXW12 CLTC CHD4 DHFR CAPN1 IQGAP3 LRRC37A DCUN1D4 ZC3H13 RPL27A CTTN TIAL1 DCLRE1B NOX4 NCBP2 PPA1 KPNA6 NUF2 CIAO3 VMP1 CWC15 MED23 POLR3A MMS22L TEKT4 USP39 PAICS NPIPB9 ANKS1A PPIAL4D INCENP HAMP RPL26 RPL18A SNRNP27 ERI1 THOC3 BTBD8 PRC1 CHST10 INTS2 MRPL30 TRPC5OS TRMT112 RNPC3 MRPL40 ANAPC2 NSMCE1 PSMD14 PSMC4 LRFN5 STAT5B POM121 VEZT PPAT RPA3 GINS4 OR2T6 ARPC3 MSH6 PTPN23 MBD3L5 DDX42 HNRNPCL3 USPL1 NBPF9 TRAPPC6A WDR81 ZNF117 FCER1A ZBTB35 GMNN UTP20 XAGE3 U2AF1 NCAPG2 RPL7 GEMIN4 ZNF207 EPRS1 KLF3 TIMM10 STK17B SUZ12 PCDHB8 CSE1L RAD51 TUBA1B EIF4A3 H4C14 MAT2A RBM15 MYH11 INTS4 CES3 RPP21 NDUFS5 RPS19 CHL1 BCS1L DTYMK POLR3F RRP15 NCAPD3 DCTN2 UGT2B11 HOXC13 DDX6 TOB1 NAP1L4 IARS1 FIP1L1 DDX5 RPP30 EIF4ENIF1 EED NUP62 FZR1 COA7 RPL9 YRDC DPAGT1 NARS1 SF3B1 WDR75 IMP4 KIF14 ESS2 RABGGTB RPAP3 EAF1 PIGC PSMA5 COL4A4 RECQL4 CDC5L PGD EIF6 SART3 TELO2 PIGX EIF3I PLK1 DHX8 RPS12 CKS1B TBC1D3B RAC1 C18orf21 DDB1 TADA3 DMAC2 ICE1 ZNF510 COPE DBF4 ARPC1A INTS7 SEH1L CENPL TREM2 DHPS COX11 SOD1 MRPS35 PPP1R11 RUMY4 UPF1 ADAP2 CDK12 GEMIN7 ZNF311 NOMO2 PLCD1 ELP1 PRMT5 TK1 SUDS3 KCND1 SH3GLB2 CPSF4 CDK18 PREB DCAF13 PET100 RPIA B3GNT2 MARCHF4 GTF2A2 CENPM PPIE RNPS1 BCAS2 MCM2 RBM19 CCT5 CD3G TEAD2 CENPU COX7B TYMS CDC45 LIMS1 POLR3H CNEP1R1 SLC25A11 PTP4A1 GRPEL1 SETD2 STX18 SENP6 DHX38 ZRANB2 RAVER2 VMA21 FDXR CENPK COG3 PAK1IP1 IST1 UXT NDC80 SLC49A4 SBNO1 LMNB1 NCBP1 DHX15 HARS1 PDE4C HMGCR DIS3 PRIM1 GTF2A1 HSD17B4 CAPZB ALG12 PEX5 FXN CD28 CTAGE6 NSA2 SNRPF CASC3 ACACA HAT1 CRIPT WDR36 LSM10 CD80 RHEB NUP85 ZBTB17 TCP1 TBC1D23 MED25 GLT8D1 MRPL34 MRPS9 USP7 SPDYE2 TUBGCP4 EIF3C TTI1 DLD CATSPERB USO1 GTF3C4 HSPA9 SRSF2 SNX1 ZBTB32 ZBED11 AURKAIP1 PA2G4 TRMT5 NUP98 IL6 PSMB3 DLGAP5 RPN1 SPATS2L POLD2 MTG2 ENTPD5 POLG2 NKAP TRMO DHX35 METTL3 DDX10 EPG5 CCT2 SYNGR3 CNOT6L IL37 ZNF436 TRAPPC11 NDUFAB1 GLCE TIMM9 RHOA NPIPA8 SETD1A GTF2F2 SLC25A26 ZNF518A SPC25 POLE3 PRKAG1 PCNA MED15 RAX2 RPL10 ZNF658 UTP3 MYH9 PISD RPL7L1 FBXO28 CEP76 NOL12 ACTL6A NDUFB8 SLC8A3 BTF3 ISY1-RAB43 UROD MED26 SEPSECS PPP2R1A OMD NIPBL SNRNP70 H4C15 DDX47 CEBPZ YKT6 PHF6 KIN PCBP1 GNB1L ZWILCH INTS3 ZNF181 DYNC1I2 VCP AQR EIF2B3 NFS1 EMC6 HNRNPC MKLN1 BANP CCP110 GOLGA8K RNASEK SLC30A9 PUM1 MED7 IMP3 ALG11 RPLP0 SPCS3 PSMA4 SUPT20H LARS1 SPDYE2B DDX52 FFAR2 FARSA CDC23 PELP1 MED13 RPL5 CHMP4B COX6B1 SEC61A1 PDPK1 GPN2 KLHDC10 CHMP3 RPL13 POP1 AP2S1 RNF41 RPL4 RPL26L1 EMG1 NPIPA5 PIK3R4 EPSTI1 RPS18 HSPA4 NAA25 LAS1L NUP58 WDHD1 LRRC34 MTHFD2L SMC3 REL TBC1D3C RSKR RPS10-NUDT3 UBB PRDX1 SRSF7 INTS10 MCM6 LUC7L2 EXOSC2 WDR18 UBA3 PMF1-BGLAP FDX2 PSTK NUP160 SACM1L EDC4 SKA2 PTCD3 ACTR5 TBL3 MTERF4 TP53TG3B BYSL MT1HL1 MMGT1 MACF1 P2RY12 U2SURP LEMD2 UNC119 HEMK2 POLR2D CAPZA2 TASOR SIL1 TICRR RPS8 MRPS21 EXOSC4 RHNO1 NEK2 MDM2 PTGDS MCM7 TBC1D3K RPL3 EIF2B5 RAB2A PHB2 CSN2 APEX1 RPAIN TANGO6 CENPI AGAP4 PPP1R15B RPL34 PRPF8 NDUFB3 SNRPD3 ZDHHC19 NOL7 GTPBP8 VPS25 SEC61B PDCD2 IARS2 MYO19 CAD CLOCK RAB11A TSC22D2 INTU MALT1 NUP155 WDR73 RPRD1B ATRIP PMPCA MOB4 CSN1S1 GOLGA6L10 CFAP20DC RNF113A TUBGCP3 SEM1 NMD3 KIF23 WDR70 PRPF31 PJVK RPA2 TTK H2AC20 DCTN6 RSRC1 OR7E24 FBXL5 DPH3 COPS6 PGS1 UMPS MR1 DCTD RBFOX2 NUDC RAN MIS18BP1 SEPHS1 ATP2A2 ATXN7L3 NAE1 RPS26 MRPS18A CNOT3 HNRNPU TMEM167A TMEM240 GSKIP PADI6 RMDN3 ALG1L2 HYPK RPL23 NCAPH2 GOLGA6L1 CIAO2B DOLK LTO1 CRYGC GOLGA6L4 URGCP-MRPS24 SRRM1 EBLN1 GMFG POLR2F TSR2 CCDC152 HGF NDUFB11 PMVK BCL2L2-PABPN1 TIMM44 ACAD9 PPP1R10 VPS37A TCF21 VPS13A MED31 CENPO NOL11 BRIX1 FNTA COPS5 NOP16 EMC2 EXOC3 CDCA5 THOC1 CENATAC GTF3C3 TRIT1 FECH SBDS WNK4 MCL1 RNGTT GTF2E2 RUVBL1 MED6 CHAF1B TSG101 MCM3 RPL35 POLD1 EHMT1 NCAPH ZC3H8 DDX24 INTS11 RIMBP3B E4F1 GLUD1 ARL8A NANP EEF2 CLEC7A NARS2 ANKRD35 VHL PUF60 DHH MSTO1 TUT1 PRPF38A ARHGAP29 RNF32 TINF2 MED8 TUBGCP2 CSNK2B NPIPA2 MRPS7 SYBU NCOA5 LSM5 NUDT4 TTC21B MED19 FAM32A HUS1 TRRAP ANXA9 FBL ATXN10 OGT NHEJ1 DDOST GNL2 YARS1 PIGV SNRPG P3H4 LARP1 OXA1L MBD3L2 SAE1 DEK ILK NUBP1 CFL2 METTL16 XRCC4 DHDDS CFAP90 PSMA6 CEP135 RBSN PNPT1 PCARE RPS13 LSM7 PRKDC UBA5 POLE4 EXOSC8 POLR3E POLR2G RPF1 FLCN PFDN5 FOXD4L4 RPUSD4 NBPF15 CPSF2 ELP6 RPL18 PSMC5 C1orf50 NR2C2AP DIMT1 ANAPC11 MRPL37 USP37 PPIL2 ELOF1 HJURP LANCL1 ATP6V1E1 CENPT DAD1 PLBD2 RRP7A RAP1B FCRL3 ZMAT5 TIMM13 BRF1 RPS14 SERPINB9 SRP14 MCMDC2 STAT6 ZFP69 DNM2 BRAP CNOT9 POLE2 POLR1C ELAC2 RSL1D1 RPL6 GNA13 DDX18 SOD2 RBM8A WDR77 NEXN TOPBP1 PDCD5 RPL11 TNFAIP8L2-SCNM1 GINS1 ERC2 SAMM50 UPK3BL1 GCM1 DBI SPDYE3 OPA1 RNF8 HMGCS1 GMPPB RRP1 PGM2L1 HSPE1 POLR3D CTU1 BET1 CDK1 PPP4R3A CCDC174 URB1 CCDC32 KLRC4-KLRK1 GPR22 ZRSR2 C6orf89 OBP2B PPP4R2 HAUS4 EXOSC6 HGD ISCU TMLHE CDC40 RPS17 NEDD8 COASY SF3B5 IL18 MRPS18C UBE2H TEX10 ENTREP3 LARP4 TBCE PARS2 WAC POLR1E PNKP PLPPR4 NBPF8 PDZK1 GTPBP4 CREM SLCO1B3 ST7 MRPL20 EIF3B RPS9 ANKRD49 UTP25 ELL RBM25 NXF1 ATP1A1 YTHDC1 PPA2 FTL RPS15A MAG NDUFA6 ATAD5 CNOT1 YWHAE AGBL5 KRTAP20-3 RNF19A TBKBP1 RSL24D1 BRAT1 VPS16 SLC25A3 ECT2 RPL7A ZNF687 CDC73 PPP1CB DCTN4 CMTR1 LYST CCNK PRPF19 HINFP PHB1 RPS23 VIRMA TRAPPC4 BTF3L4 GFM1 TMCO1 GPKOW UBL5 MRPL45 MSANTD4 SNRPD1 MARS2 TBC1D3D CNOT7 EIF2S3 MYH1 NDUFA2 MEPCE KPNB1 NELFB KRT25 PTPA NFE2L2 PRP4K RRM1 ZNF556 DLG1 DTL SFR1 NBPF10 MRPL38 PAK2 SIX6 SEC13 MRPS34 ESPL1 TAS1R3 DNAJC17 GDF9 DROSHA ATP5F1C THRAP3 BUB3 PLGLB1 COX4I1 OR8S1 SLBP DNAJC8 OXCT2 IPO13 PRELID1 PAXIP1 FNTB LRRC71 TAF1B SPMIP2 TRUB2 RPS27 SLC38A12 NCAPD2 POLR2H H2BC18 XRCC6 SS18L2 WSB1 CDIPT ZMYND19 SCGB2B2 DNAJC24 RPS3 PES1 TSLIG1 MAX YWHAQ MRPS22 PDCD6 UTP23 PPP1R8 EWSR1 CRNKL1 DMAP1 DLST PDC GNL3 RPL21 MIS18A MED18 PFDN6 VTN APOC2 TMEM38A ALG13 MRPS12 TM2D1 RINT1 TOP1 PPP1R35 CCNB1IP1 IFT122 FARSB ORC1 DOHH NOB1 AP2M1 SNF8 POLR2B EFNA3 QRSL1 SMYD3 ATP5PD EEF1AKMT1 ATP6V0C SRF RAD9A INO80C MAEA TBC1D3F PYROXD1 CHMP6 OR4D10 EEF1A1 CDC27 ZNG1A CCZ1B ADSL EXOC2 GNPDA1 TESC PPME1 MYL9 TBC1D3E SPDL1 CDT1 NDUFA11 RPS6 LSM4 MYDGF POLR3B PSMB4 CENPW SUSD4 NAA10 SLC52A1 MDN1 NOP56 RBM17 IDNK CINP L3MBTL2 MRPS17 CDC50A OGN POLQ TUBG1 RFC5 KANSL3 SDAD1 NDUFS1 FOXRED1 UFL1 TAF6L RARS1 COL7A1 RPL12 TRAPPC8 MRPS27 ORC6 VPS36 DHX33 INO80 UBE2A DDX21 IGBP1 KTI12 GPATCH1 RNASEH2B DPH1 ATP1B1 PSMC1 TECR PRPF40A MRPL17 CFDP1 CARS1 OR5AS1 EVX1 COXFA4 STRIP1 CHERP SF3A2 ARL2BP ARMC7 HSPD1 INTS12 NAT10 IPO9 MAP6 RPS10 CHEK1 EDARADD TUFM FTSJ3 NAPA ATP6V1C1 ALG5 PRELP TERF2 NDUFB6 NPM1 STRN3 PCDH11X ASXL1 ARHGAP10 PLSCR1 C22orf31 PRMT1 RPS3A BBX AADAC PLRG1 RPL8 SPATA31A6 NOP58 TAF1C TRAPPC3 MPZ MOGS CRCP UBA52 POLG NUDT15 PZP RTCB GPHRB WEE1 NOL9 ZPR1 ADAM22 CORO1C SRBD1 DUSP6 POTEH TXN AMY1C ANLN RPS15 GAPDH PSMG4 SPTSSA MBIP OR4F29 PMPCB SERF2 PABPC1 DUT EXOC5 SERPINA12 RBBP4 NOP2 DDX4 CYCS INPP5A GTF2B FANCE LSM8 CCS POP5 SMC5 ADRM1 PTP4A3 TARDBP TKT TEDC1 EFL1 STAG1 SSRP1 RPL31 PRIM2 USP17L12 ZDHHC14 CDK10 POLR2I TMEM230 CDC123 RRN3 EFTUD2 CC2D2B TRAIP NOTCH3 TFAP4 VPS11 NDUFB4 RAD21 HNRNPCL4 SLCO1C1 RANGAP1 RNF168 RRP1B POLR2L NDST3 PHAX UBR4 VARS2 CCT6A ERAL1 ELOB RAMAC UBA2 PRPF6 MRPS14 MRPL57 ATP6V1D SPATA20 THG1L CACNA1I MYC POLR2C TIPIN TRIOBP RPS27A PCM1 REEP2 TARS1 ZNF211 TFRC NUP93 SERPINH1 TXNDC8 INTS13 CGB3 KIF11 TP53INP1 KCNT2 SMC6 MALSU1 NPAT PIK3R1 CR2 H3C11 CDC6 STIL PPP1R7 BST1 SNRNP35 EIF2B4 MAP3K14 KIF4A RBM22 NKTR MED27 NAIF1 SLC25A17 NUS1 MRPL3 BCCIP MAP1LC3C PCID2 GAB1 HAUS2 POLR1A ANAPC15 USP8 KCNE2 SULT1C4 CSMD2 YJU2B ZNF433 NSL1 ACTR10 AURKB LONP1 ANKRD20A1 NDUFB7 CHURC1-FNTB RLF AATF RPL30 CKS2 ABHD10 AASDHPPT MED30 EIF1 METAP2 H3-3A CPD METTL14 LSG1 NUP188 PIH1D1 DTX2 TSR1 BRF2 H3C8 CDC42 PPIL4 NDUFV1 MPHOSPH10 ZNF367 CRTC3 RPL23A NGDN MTREX ALG2 METAP1 TAF2 PDS5A SPC24 TIMELESS RPP14 NOL10 RPS20 ST6GAL2 GPN1 ILF2 DNTTIP2 TBC1D3I AARS1 CDC16 POLRMT UFSP2 THOC6 HNRNPCL2 ARMCX5 GOSR2 CTDNEP1 RPL10A TTLL1 SLC60A1 IK IFT38 CCT3 AURKA NOP53 CNKSR3 RPE VDAC1 RPS5 TAF6 RGPD1 KRTAP4-6 ENPP5 DKC1 ERCC2 COPS3 CPNE7 SLITRK3 RPL17-C18orf32 VARS1 CLNS1A CDK6 DLEC1 XRCC3 DUX4 RPS16 ATP5PF IL9 OR5V1 BCLAF1 PARG PGAM1 SKP1 SMN1 RPL35A NUB1 SPDYE6 RPL37A ANAPC13 DYNLRB1 GPAT3 PHF5A ORC3 SUPT7L AFG2B MRPL4 NUP88 TTC14 LASP1 TUBB8 KPNA2 NELFCD SNUPN TRAPPC5 PSMD7 PDLIM4 POT1 RPL27 PCBP2 LIPT1 CLP1 UBA6 PSMD8 NOPCHAP1 TFPT OGFR STX12 ABCB7 PPP2R2A ROCK1 SLC12A7 MAK16 RPS21 SNRPE POLR2K EIF5 CHCHD4 RBBP5 MAPK8 WDR82 LAMA4 POLA1 GINS3 CCNH RRM2 CCT7 SRP54 FUT2 BIRC6 NF1 PLEKHA4 ABCB1 SRPRA RRP9 HELQ NUP35 URI1 MED14 SRSF3 NUDT21 TPI1 USP17L28 PLEKHA3 MRPL11 RRS1 TTC1 ABCF1 PAFAH1B1 MTOR TRPA1 PCYT1A RPL32 CA10 POTEB2 RPA1 NVL CKAP5 BUD13 ELP3 UTP18 DBR1 RPL19 PCSK7 IER3IP1 POMZP3 FAU CDC20 TACC1 GCN1 DCAF15 DDX55 PCDHA9 XPO5 ZEB2 TMEM37 MIS12 CEP97 H3C13 SYT2 NR1D2
Column: NIHMS1679674-supplement-3.xlsx-NCI-H460-Gene_Symbol
Caption: the top hits in both cell lines (Figures 1B and S1B; Tables S1 and **S2**)

Paper: PMC7970065 (part 2 of 2)
